Paper: PMC12828587
Gene lists read by software from the paper's tables and supplementary files (Rummagene). Names were converted to human gene symbols, whatever the organism studied; row order is not kept.

Column: main.nxml-Table_2-Formulations; main.nxml-Table_3-Formulations; main.nxml-Table_4-Formulations
Genes (6): F2 F3 ATP5PF F8 F5 F7
